Source: Rummagene, which extracts columns of genes from supplementary tables. Genes are given as human symbols even where the study used another organism, and not in the table's order.

Genes (24): ANAPC5, ANXA7, ARL2BP, BCAR1, CDCA7L, CLTC, CNN2, GNE, HMOX1, ITGA2, JUP, KCTD11, KRT19, MBP, PCYT1A, PLD1, PTK6, RALB, RIOX2, SACM1L, SFN, STEAP3, TNFSF15, TSC22D3
Column: supp_jem.20120812_JEM_20120812_sm.pdf-3-TFRC
Caption: Supplemental Material

Genes (26): AMY2B, CCDC28A, CRABP2, CXCL8, EGR1, ETFRF1, FOS, FOSB, GPR19, H2BC12, HBP1, IL7R, LZTFL1, MLF1, NUP62CL, RPL41, SDHC, SDHD, SNAI1, TCEAL6, TCTN2, TFAP4, TNFRSF10D, TSPAN3, TSPAN31, WDR19
Column: supp_jem.20120812_JEM_20120812_sm.pdf-6-Unnamed_0
Caption: Supplemental Material

Genes (29): ANXA1, AOAH, CD44, CENPQ, CHMP5, CYP2A6, DDIT3, ETV1, EVI2B, FTL, GBA1, GON7, H3C6, HIGD2A, LIN37, MAPRE3, MRPS21, POLG2, POLR2F, PRAMEF1, PSPN, SDF2, SNX16, TMEM107, TMUB2, TSPAN6, WASHC3, YIPF1, ZNF558
Column: supp_jem.20120812_JEM_20120812_sm.pdf-7-ING4
Caption: Supplemental Material

Genes (34): ANKRD42, APH1B, ATXN3, C21orf91, CCDC77, CCNG2, CDON, CFAP57, CNPY4, COX16, CTH, DNAAF11, DOK3, FANK1, FBXO16, IFT22, IGSF9B, ITGB3BP, KLK10, KLRC3, LHFPL6, LSMEM1, MRPS28, NSUN6, PAIP2, RCN1, RNF122, RPS20, RPS6KA5, SPA17, SPATA25, ZGRF1, ZNF519, ZNF611
Column: supp_jem.20120812_JEM_20120812_sm.pdf-8-BRD8
Caption: Supplemental Material

Genes (32): AAMDC, ATOH1, ATP6V0E1, BPNT1, CCDC59, CCNB1IP1, CDK2, CKS2, DCTN3, DNAL1, EMSY, FAM32A, GABBR1, GPATCH11, GPR12, IFNAR2, IL2RG, KPNA2, LY6G5B, MOSPD3, NDUFA2, NDUFB5, PBX2, PSMB6, PTS, SCML1, SLPI, SNAP23, TMCO1, VSNL1, ZNF557, ZNF83
Column: supp_jem.20120812_JEM_20120812_sm.pdf-9-MED31
Caption: Supplemental Material

Genes (34): ARG2, CHMP1B, COMMD6, CXADR, DAGLB, EFHC1, EFNA4, GINS2, GINS4, H2BC21, HLA-E, HNRNPA1, LDAF1, LEF1, LRRC3, MORN2, NDUFB6, NPTN, NRGN, RNASEK, SLC2A3, SMIM8, TIGD1, TIGD3, TMEM258, TRPS1, TUBA3C, UBE2A, UFC1, WBP2, YAE1, ZNF225, ZNF383, ZNF844
Column: supp_jem.20120812_JEM_20120812_sm.pdf-10-KLRK1
Caption: Supplemental Material

Genes (33): AGER, ART4, C9orf85, CFAP36, CMC1, CWC15, DHPS, EMP3, EXPH5, FKBP7, GABARAPL2, GPX8, HMG20B, LGR5, MDH1, NEO1, NOP10, NUSAP1, PDE6D, PTPRR, RBM24, RPS11, SDHAF3, SUDS3, SYNE3, TCEAL1, TEX9, TGFB1, TNP1, TUBA1A, USP30, ZNF250, ZNF267
Column: supp_jem.20120812_JEM_20120812_sm.pdf-11-MBIP
Caption: Supplemental Material

Genes (32): ABRACL, ACRBP, ACTR6, BICD1, BORCS7, CALCOCO1, CCDC80, CFAP53, COX7B, CRIPT, DAZAP2, FBXO3, GPANK1, LPCAT3, MC4R, MED11, MT1G, PCLAF, PDCD4, PIGP, PLAC8, PRRG1, RSPH10B, SNRPB2, TCP11L2, TIMM8B, TSPYL2, TTF2, UBXN11, UNG, ZNF160, ZNF600
Column: supp_jem.20120812_JEM_20120812_sm.pdf-12-METTL6
Caption: Supplemental Material

Genes (31): AKR1C1, ALKBH1, BCL2L12, BCL9, CCP110, CFAP20, CYLD, DHX40, DYNLT3, GSTK1, HMGN2, IFT43, NASP, OR2B6, PHF6, POLR1H, PRH1, RAD51AP1, SIAE, SLC31A1, STMN1, TCEAL9, TFPI, TMEM126B, UQCR10, XRCC4, ZNF223, ZNF234, ZNF417, ZNF616, ZNHIT3
Column: supp_jem.20120812_JEM_20120812_sm.pdf-13-HRSP12
Caption: Supplemental Material

Genes (31): AGPAT1, ATP7A, B2M, BRCA1, BRK1, BTG3, CCNDBP1, COA3, CORO1A, CYBRD1, FAU, HELZ, HMGB2, HTR1D, IFNA17, MR1, NDUFS5, NPC2, PFDN4, POP5, PRR13, REEP6, RPL30, RPSA, SKOR1, TECR, TIMM10, TMEM216, TMEM98, ZNF585A, ZNF585B
Column: supp_jem.20120812_JEM_20120812_sm.pdf-14-NEDD8
Caption: Supplemental Material

Genes (33): AIP, AK1, BNIP3L, CCRL2, CCS, CENPK, CHCHD7, COPS5, EIF4B, GBP3, H1-6, H4C8, LAMTOR3, LCE4A, LGMN, LMBRD1, LYRM7, MAGED1, MFGE8, NDUFC2, NPHP1, NUCB2, RBX1, RPS27L, RSRP1, SLCO1B3, SNAPC1, STAT2, TCEAL8, TEX30, TMEM154, TRAPPC13, UBXN7
Column: supp_jem.20120812_JEM_20120812_sm.pdf-15-HLA-F
Caption: Supplemental Material

Genes (34): ACYP2, ARHGDIB, ATG12, BANF1, BPGM, C12orf57, CASP10, CDC25C, CEP89, COMMD1, COMMD9, DBNDD2, EAPP, FBXO8, FRG1, GTF2B, HAUS2, IFT27, IFT74, ITM2B, MAGOHB, MAP1LC3B, MDK, NXT2, OR1I1, PF4, RBBP8, TAS2R20, TCF19, TM2D1, TMX1, TXNIP, UQCRB, ZNF141
Column: supp_jem.20120812_JEM_20120812_sm.pdf-16-DHRS11
Caption: Supplemental Material

Genes (33): AKR1C3, C12orf60, CNOT3, CWF19L2, FCHSD1, FKBP14, GABARAP, GGCT, GOLGA8A, GOLT1B, GRAMD1C, HINFP, KRTAP19-7, LRRC46, MRPL32, N4BP2L2, NTAN1, OR4M2, PACRGL, PCDHB14, PELI1, PTK7, SCG5, SF3B6, TAF11, TANK, TIPIN, TSPAN9, TTF1, TXNL4B, U2AF1L4, ZMAT2, ZNF420
Column: supp_jem.20120812_JEM_20120812_sm.pdf-17-TMEM80
Caption: Supplemental Material

Genes (32): AADAT, ACSF2, ASF1B, ATP6V1E1, BET1, CCNL2, CHCHD2, EDN1, FBXL20, FFAR2, FUNDC1, GLCE, IER3IP1, IL1RAP, LSM1, MGST1, MIS12, MMP19, NUDT5, PIERCE1, POLD3, PRY, PTRH2, RMDN1, SAMD8, SCNM1, SLU7, SPC25, TCTN1, TRIM38, ZNF222, ZNF28
Column: supp_jem.20120812_JEM_20120812_sm.pdf-18-ZNF765
Caption: Supplemental Material

Genes (30): BDNF, CCDC127, CSNK1G1, DDX52, ENY2, ERF, FER, GALM, H2BC18, HSD17B11, LPA, LSM5, MBTD1, MED28, MED6, MRPL51, MRPS18C, MXI1, NDUFA3, OR13C2, PNISR, PPIL4, PRTFDC1, PRUNE1, SKAP1, SPINT3, TAGLN, TIMP1, TP53BP1, WASF1
Column: supp_jem.20120812_JEM_20120812_sm.pdf-19-MED25
Caption: Supplemental Material

Genes (32): AGBL5, AKAP6, BIN3, CENPU, CETN2, CNIH4, COX5B, DGUOK, DRC9, LYRM4, MAPK7, METTL18, NGDN, PARP11, PLCL2, PLEKHH2, PSME1, RAB11B, RAB24, RPF2, RPL31, SLC4A11, SPRTN, STARD5, SUPT7L, TEAD2, TFDP2, TTLL3, TYW1, ZNF20, ZNF468, ZNF808
Column: supp_jem.20120812_JEM_20120812_sm.pdf-20-C19orf56
Caption: Supplemental Material

Genes (30): AASS, ADD3, ARLN, ASB8, C1orf54, C5orf34, EMC7, FTH1, GABRE, GTF2F1, HNRNPM, KRTAP3-1, MMGT1, NDUFC1, OR5T2, PABIR2, PARD6G, PFDN1, PLK2, PPP1R15A, PPP4R2, PRKD3, RNF111, SRP14, TMEM59, UQCC2, ZNF221, ZNF224, ZNF675, ZNF691
Column: supp_jem.20120812_JEM_20120812_sm.pdf-21-ALKBH6
Caption: Supplemental Material

Genes (30): C19orf53, CABYR, CCDC14, DPH3, EIF3H, EXOSC9, GET3, GFM2, GINS1, ITFG1, MRPS14, OLR1, PFN4, POLR2A, POLR2L, PPP6C, RAB2B, RASSF9, RFX3, RNF138, RPAIN, RPS15A, RPS25, SELL, TCTN3, TM7SF2, TMEM18, TMEM38B, YJEFN3, ZNF684
Column: supp_jem.20120812_JEM_20120812_sm.pdf-22-CLMN
Caption: Supplemental Material

Genes (34): AGBL3, ALOX12, CDKL5, CENPO, CFAP68, CIAO2A, DBF4B, DEFB125, DNAJC15, DNAJC24, FLRT3, GJA1, GPN3, GPR31, IL27RA, ISCA2, ITSN1, KIZ, LENG8, MMP14, MZT2A, NEU4, NRM, NSL1, PTTG2, STAP1, TICRR, TMEM260, TPT1, TXNDC17, VRK1, ZNF266, ZNF32, ZNF718
Column: supp_jem.20120812_JEM_20120812_sm.pdf-23-MRPL18
Caption: Supplemental Material

Genes (31): ALG8, C1orf21, CA2, CD55, CDKN3, COX6B1, CSRP2, EIF3E, FOXO4, GTF2H4, HIPK2, HPRT1, IK, INTU, KITLG, KRTAP21-1, MITD1, PIGH, PIGT, POLE4, PSTK, RNFT1, TAF1C, TMEM138, TPH1, TSC22D1, UCK1, USP49, XRCC1, ZFP1, ZNF121
Column: supp_jem.20120812_JEM_20120812_sm.pdf-24-LETMD1
Caption: Supplemental Material

Genes (32): ACYP1, AIF1L, AK9, ANKRA2, CCDC82, CUL2, DPP4, DYNLT1, E2F8, GM2A, HOXA2, IFIT1, INPP5K, IQCK, MAPDA, NACA, NDUFA12, NPAT, NRBP2, NTPCR, OR4N2, PCGF2, PEX19, RAB8B, RPL6, SMAGP, SSR2, TMEM67, TRAPPC4, TROAP, USP6, ZNF416
Column: supp_jem.20120812_JEM_20120812_sm.pdf-25-CAMK1D
Caption: Supplemental Material

Genes (31): APH1A, APOBEC3C, BBS1, BCCIP, BTNL8, C1GALT1C1, CHST12, CLEC5A, CNIH2, CSNK2B, KIFAP3, LCN2, MTA1, MYL6B, NDUFA13, PABIR3, PCGF3, PCMTD1, PGRMC1, PRAF2, PRKCA, RAB5C, RNF185, RPS23, RUNDC1, SAT1, SEC22A, TPTE2, TUBA1B, WIPI1, ZBTB44
Column: supp_jem.20120812_JEM_20120812_sm.pdf-26-HOXB6
Caption: Supplemental Material

Genes (34): AGPAT5, CAVIN1, CYTH2, DCTN6, DDX1, ENPP1, FASN, GLMP, GSTM1, HPS3, HYOU1, KBTBD4, KCNJ5, KDM2A, KLHL12, LARP1B, LDLRAP1, NPLOC4, NR2F6, PAICS, PICK1, PIGW, POLQ, PPIC, RRM2B, SELENBP1, SGK3, SLC11A2, SLC16A9, SLC22A5, SLC46A3, SPOP, TMEM9B, TNNC1
Column: supp_jem.20120812_JEM_20120812_sm.pdf-27-ZNF655
Caption: Supplemental Material

Genes (30): ADCK2, AFG3L2, AMIGO3, ARRDC1, CANT1, DSCC1, EIF2AK1, FAN1, GAS6, HSD3B7, LONP2, LOXL3, MFAP1, NAE1, QSOX1, SCRN1, SLC25A15, SNX7, SRRD, TATDN2, TMTC4, TNPO1, TNS4, TRAF4, TRIB3, TRPV3, TUBG2, TWF2, UBE2J1, ZNF48
Column: supp_jem.20120812_JEM_20120812_sm.pdf-28-B4GALT4
Caption: Supplemental Material

Genes (33): ADSL, AGL, BSPRY, CARS1, CDH3, COG8, CPA4, DCAF10, EIF4H, EPHB3, EVPL, FUT8, GALNT6, HMOX2, KPNA1, LRRC1, MPRIP, MS4A6E, MTMR12, NFKB1, PDHA2, RAB15, RDH11, SDCCAG8, SLC16A4, SLC45A3, SPPL2A, SYNGR2, THRSP, UBL4A, UBR2, WDR26, WSB2
Column: supp_jem.20120812_JEM_20120812_sm.pdf-29-CLDN9
Caption: Supplemental Material

Genes (29): ATP8B1, B3GALNT2, CLIC5, DAG1, EPS8L3, GNA12, H2AZ2, HEBP1, JPH1, LMNA, LTV1, LYN, MGAT1, NAP1L5, NHSL3, PAFAH2, PAIP1, PDSS2, PGPEP1, PLOD3, RHOD, SBSPON, SERINC5, SLC16A3, STK40, TDG, TIFA, TMC6, TP53I3
Column: supp_jem.20120812_JEM_20120812_sm.pdf-30-ACOT11
Caption: Supplemental Material

Genes (30): ACBD3, ACBD4, ACO1, AIMP2, BLVRA, C6orf62, CLDN3, CNKSR3, CRTAM, DEGS1, ETS2, FAM47E, GLS, HID1, INTS8, ITGA6, LARS1, LDAH, PIGM, PRKAR2A, PRMT6, PVRIG, RASSF7, RRP36, SSTR5, TGFBRAP1, TMEM184A, TMEM242, VDAC2, XK
Column: supp_jem.20120812_JEM_20120812_sm.pdf-31-MOAP1
Caption: Supplemental Material

Genes (30): AGPS, ANAPC1, APOC3, ATP6AP1, CAPN2, CASD1, CD151, CHUK, CTSL, DHDDS, EHD4, ELOVL1, GLRX3, IVD, KIFBP, MAP3K2, NXF2, PPY, PTPN23, RBM6, SAPCD2, SCRIB, STAT5A, TMCO4, TMED5, TSPAN13, URB2, VDR, VPS13C, WDR46
Column: supp_jem.20120812_JEM_20120812_sm.pdf-32-SLC3A2
Caption: Supplemental Material

Genes (29): ABR, ACBD5, ANXA9, BAK1, C1GALT1, CCM2, CHDH, CNDP2, CSF1, DEPDC1B, ELP2, EPS15, FDFT1, GART, GOLT1A, HMGN3, HSPA1B, ITGB5, ITSN2, LCE1F, NUP133, OAS1, PPM1F, PTPN6, RWDD2B, SH3BP4, SLC7A1, TRMU, VARS1
Column: supp_jem.20120812_JEM_20120812_sm.pdf-33-ZNF672
Caption: Supplemental Material

Genes (32): APOL6, ARL4C, ATP2C2, BCKDK, CAP1, CHPF, CPNE3, CYB561, CYP2S1, DIP2B, DLD, ERN2, GPR35, IFIH1, LAMC2, MAN1A2, MCCC2, METAP1, MOB3B, ODC1, OR4D10, OSBPL5, PSMD1, RHPN2, RIPK1, RNF146, RRP9, SEC24A, STAP2, VCP, VPS26C, ZBTB43
Column: supp_jem.20120812_JEM_20120812_sm.pdf-34-CIDECP
Caption: Supplemental Material

Genes (27): AQP3, ARHGAP29, BAG5, BTF3L4, CD300E, CKAP5, DNAJC1, ERAP1, FFAR1, FMO1, GK5, GOLPH3, GSE1, MCUB, MUL1, PDCD2L, PGM2, PIK3CB, RAB17, RAC2, RPP38, SEC22C, SQSTM1, TACC1, TIMELESS, VAT1, WDFY3
Column: supp_jem.20120812_JEM_20120812_sm.pdf-35-INADL
Caption: Supplemental Material

Genes (32): ADCY7, AFG2B, ANGEL1, ATG101, BDKRB2, CCDC121, CD82, CDC25B, COL4A5, DHCR7, HES1, KCNK1, KRT33A, LNX2, MFSD6, MICAL2, MYORG, NCAPH, PDGFB, PIK3C2B, PLS1, SLC1A4, SLC8B1, TMEM120B, TNFRSF10A, TRIOBP, TRPC4AP, TSKU, TSPAN1, UPP1, UTP15, YARS1
Column: supp_jem.20120812_JEM_20120812_sm.pdf-36-HMGN1
Caption: Supplemental Material

Genes (28): ACAA1, BAG2, BHLHE40, CAPN1, CLCC1, GMDS, GRSF1, HSPA1A, INF2, KDF1, MIOS, MOGS, MYO5C, NBEAL2, NIPAL1, PNPLA8, POLR3E, SEC22B, SELENOI, SH2D3A, SLC2A1, SMPDL3B, SPRYD3, TARS1, TRIM16, UBE3C, VPS53, ZSCAN20
Column: supp_jem.20120812_JEM_20120812_sm.pdf-37-Unnamed_0
Caption: Supplemental Material

Genes (30): ANXA3, CDC37L1, CDH1, GOLGA1, HSD11B2, IL22RA1, IRF6, KEAP1, LNPEP, MGAT4B, MPV17, OR1N1, PAGR1, PFKFB2, PLOD2, PWWP2B, RASGRF2, RIOK2, SLC44A1, SLC66A1, SPTBN1, STEAP2, TMEM131L, TRIM36, TTC39A, TUBA3E, TUBA4A, USP31, VILL, WDR7
Column: supp_jem.20120812_JEM_20120812_sm.pdf-38-FAM134B
Caption: Supplemental Material

Genes (32): ALDH3A2, CADPS, CDC42SE1, CERK, CLDN7, CREB3, FITM2, GAB1, GAS2L3, GCHFR, GYG1, IFIT3, KCTD3, LRRC8D, LSS, MON1A, NDP, P2RX5, POGK, PRSS8, PSME4, RAB18, RP9, SEMA3B, SHPK, SLC27A2, SPINT1, SPR, TLCD4, TPCN1, VPS54, ZDHHC9
Column: supp_jem.20120812_JEM_20120812_sm.pdf-39-Unnamed_0
Caption: Supplemental Material

Genes (28): ACP2, ACSL1, ADCK1, ARFIP2, ATP6V0D1, CLPTM1L, DCBLD1, ENTPD7, GAREM1, GDPD3, JMJD6, KCTD11, KRT81, LAMB3, LY6D, MAST2, MGLL, MINPP1, MYH9, PSEN2, RALB, SLC16A2, SLC32A1, SLC39A14, TBCE, TFRC, TRIM29, UROD
Column: supp_jem.20120812_JEM_20120812_sm.pdf-40-RPS24
Caption: Supplemental Material

Genes (31): AKTIP, BIRC3, CDC42BPG, CDC42SE2, CLTC, FLNB, GPD1L, GSN, HMOX1, LIMD1, LRRC41, MISP, MOB3A, MT1H, MTHFD1L, NADK2, PCYOX1, PEX1, PLP2, PRR15L, RAET1E, RIOX2, RRBP1, SACM1L, SLC25A10, STX19, TACSTD2, TSC22D3, USP38, WASHC4, WWC1
Column: supp_jem.20120812_JEM_20120812_sm.pdf-41-LLGL2
Caption: Supplemental Material

Genes (34): AFF4, ANKEF1, ANKRD28, BCAR1, CPPED1, CRCP, DPP3, DTD2, ECE1, EEF2K, FFAR4, GFUS, GZF1, H2AC14, HARS1, KIF21A, LARP4, LCE1D, MALL, MGAT4A, PARP9, PDIK1L, PKN1, PLIN3, PVR, RANGAP1, RRP1B, SCD, SLC18B1, SLC25A13, SLC39A13, TAL2, TLCD1, TMBIM1
Column: supp_jem.20120812_JEM_20120812_sm.pdf-42-FAM129B
Caption: Supplemental Material

Genes (30): AMPD3, ANTXR2, ARFGEF2, ARL2BP, BIN1, CCDC3, CHMP4C, EPS8L2, GIGYF2, HEATR3, IPO13, JOSD1, KIT, MFN1, MLKL, MSMO1, MTFR1, MTRF1L, PBDC1, PCYT1A, PIK3C2A, PLD1, PTP4A2, RNF208, RWDD2A, SEC24D, SLC37A1, SLC44A4, TRIM47, UNC13D
Column: supp_jem.20120812_JEM_20120812_sm.pdf-43-KLHL21
Caption: Supplemental Material

Genes (31): ARFGAP3, CLDN1, CMTM4, CNN2, CYP51A1, F8A1, FAM91A1, GALE, GPAM, GSTM4, HSPB1, IFITM3, IGFL4, INAVA, KIR2DS5, KRT19, MYO1B, NPEPPS, OR2L3, PHKA1, PLEKHB2, POR, SCNN1A, SFN, SFXN3, SLC39A8, SLC44A2, SLC7A7, SQOR, UCHL5, USP48
Column: supp_jem.20120812_JEM_20120812_sm.pdf-44-Unnamed_0
Caption: Supplemental Material

Genes (32): ANAPC5, ANXA7, ATP6V1A, B3GNT3, CGN, DUSP3, GNE, GPR39, H4C4, INTS10, IPPK, ITGA2, JUP, LONRF3, LRRC47, MAOB, MBP, ME1, MUC13, MYO18A, NDRG1, NMD3, OBP2B, OR52I2, PGM1, PTK6, RPS13, SEC23B, SERBP1, SLC6A6, USP11, YIPF2
Column: supp_jem.20120812_JEM_20120812_sm.pdf-45-FLII
Caption: Supplemental Material

Genes (30): AHNAK2, ANKRD22, ANXA6, ARHGAP28, CDCP1, CR2, DIPK1A, DTWD2, EOGT, FERMT1, GPR22, ID1, ITGB4, KANK2, LETM1, LIF, LRRN1, MARVELD1, OR5M3, PARP12, PKP3, PPL, PRSS22, PUS7, RRAGC, SLC15A4, STEAP3, SULT2B1, TMEM125, TST
Column: supp_jem.20120812_JEM_20120812_sm.pdf-46-Unnamed_0
Caption: Supplemental Material

Genes (30): AACS, AARS1, ABHD4, CHAC1, DDHD2, DENND1B, ESRP2, EXD2, FARSA, FBXO30, FGFBP1, GALNT5, GJB6, GRHL3, HRCT1, IFNL2, KCNV1, NAGK, NINJ1, PPAT, PROSER1, RHOBTB3, RTKN, SLC12A8, SLC25A51, SLC41A2, SQLE, SYNJ2BP, TMEM144, TSPAN15
Column: supp_jem.20120812_JEM_20120812_sm.pdf-47-S100A16
Caption: Supplemental Material

Genes (32): APOL2, CLN8, CSRP1, DDR1, EXOC5, GALNT3, GDF15, GNPNAT1, GSTT4, HECTD3, HERC6, KCTD20, MED27, MET, MORC4, MVP, NRBP1, OR1D4, PLEC, POLR1B, POTEE, SC5D, SERAC1, SLC25A22, SLC25A25, SPIRE1, STEAP4, STX7, TMC7, TNFSF15, TOM1, VPS18
Column: supp_jem.20120812_JEM_20120812_sm.pdf-48-F11R
Caption: Supplemental Material

Genes (25): ADGRG1, ALDH1B1, APPL1, BDKRB1, CDCA7L, CRYBG2, DTX3L, EVI5, GMFB, GPR180, ITGA3, KHK, KRT80, LCE2D, LIPG, LRRC8B, MST1R, MYEOV, P4HA2, PPM1K, RAB30, S100A14, SNX33, TGFA, TPMT
Column: supp_jem.20120812_JEM_20120812_sm.pdf-49-FAM50A
Caption: Supplemental Material

Paper: PMC3698521
